Paper: PMC11891976 (part 1 of 2)
Source: Rummagene, which extracts columns of genes from supplementary tables. Genes are given as human symbols even where the study used another organism, and not in the table's order.

Column: APL-28-e70158-s001.xlsx-Table_S2-Table_S2_Information_of_CRGs_download_from_Genecards
Genes (1553): CEBPA, SIK1, ZNF423, ABCC1, ASAP1, SRM, PSPC1, PDE4A, CYP2E1, ABCB7, POMC, ARL4A, CDK12, MTNR1B, TBC1D9, AURKAIP1, NR1D1, PCCB, MYO15A, CBLB, TKT, PKM, GRM5, CSE1L, CAVIN2, ABHD14B, FOSB, TELO2, NR2F6, MAPK8, SCP2, RPL10, CUL7, IDI1, CYP51A1, ATP7B, SUGP1, IL1B, SFMBT1, ASAP3, MDM2, CRIPTO, TDO2, B4GALT2, CDK5R1, RTN2, GCKR, PRKD3, CREB3L1, SELE, EMD, HBB, ABCC3, NPAS3, PRKDC, BTG1, MEF2A, ATXN2, GNRHR, DHX29, EPO, SULT2B1, NAGLU, SETD7, KITLG, GCG, SDC4, TAT, TGFB2, PTPRT, FOXP3, NRXN1, HTR1A, UBE2K, KCTD8, KAT2B, APOA4, GABRA6, NR4A1, ADAR, ADCY5, ATP6V0B, PGK1, RNF19A, NASP, PAICS, TP53, YWHAZ, TIMP3, NUDT12, HUS1, SSH1, CYP2D6, ID2, DDIT3, POU1F1, SNCA, NR1H3, GRIK1, SMC1A, RPS4X, SRRD, SLC46A1, IGF1, BHLHE41, YWHAQ, CHD2, CYP7A1, ALKBH5, SEPTIN7, GPI, TRAF2, USP38, RALY, TET2, PKD1, COPS6, HSD11B1, SLC2A5, HDAC10, PSMD8, TRRAP, GBA1, EXOSC2, GNAI1, XRCC5, TPTEP2-CSNK1E, FBXO22, DRD3, TBL3, PTPA, CHD4, RNPC3, EDN1, SERPINE1, TEF, TCP1, RASSF8, TRIM28, RPS19BP1, GRIN1, TRPV6, EHMT2, EEF1A1, ESRRB, TMSB15A, AHCY, RHO, NEUROG1, FLNA, TUBB3, DEFB1, RAI1, NDUFA9, CHI3L1, VEGFA, TRPA1, NCOA4, SETD2, TNF, PSMD2, PPP2CA, STIL, S100A1, ALDOA, VRK3, NKX2-1, MYCBP2, USP2, RPS6KA1, NPY2R, SULT1A2, MAOA, CCS, PIK3R5, SF3A3, UBA52, MAGEL2, IFNB1, DHX15, BMP6, CACUL1, NR6A1, ACSF3, NPY, DBP, RND3, STAG2, POU2F1, MAP9, CKAP4, TFEB, CS, QKI, PSMC2, AK1, ANGPTL8, NXPH1, FHIT, PRKAA1, GIP, NR5A2, LIPG, ATR, PRNP, MCM7, FFAR1, PER1, ATF1, TRIM24, STXBP1, GPR50, DCP2, EGR3, KHDRBS1, RORB, USP11, HEBP2, SREBF1, NRARP, TAB2, FBP2, GRIN2A, TRAT1, CCT8, S100G, G6PD, MT2A, GARS1, TERT, UCP3, UGP2, RGS20, SLC48A1, P2RX7, ATRIP, KRT2, GNAZ, DGKQ, TOP2A, IDS, PLCB4, PIK3C2A, WAPL, MAGED1, FOSL2, SPSB1, CYP11B1, XBP1, RECK, ATIC, ESR2, SLC25A10, INTS4, RYR2, DHFR, PRL, EEIG1, TTF2, CRHR1, DCTPP1, COX11, APOB, ME1, RBP4, SCN8A, CD47, PRMT1, IARS1, UBE2O, RBCK1, GRIN2C, HLF, ATP5MC3, FBXW7, PSMC1, GSK3A, AKT1, TPH1, ATF2, GRP, SIRT1, PKLR, CCT4, DCAF11, CPT1A, FKBP5, NCOA1, MAPK14, BTRC, MFSD2A, PRMT5, DAZAP2, LEP, INTS7, GRM7, SULT2A1, XDH, IL3, IRF4, SPSB4, VIP, RPS17, CD63, RBX1, SCN4A, RNF157, HNRNPA3, CTXN3, DISP1, TAC1, PTEN, EXOSC3, HADHB, NCOA3, COPA, BRMS1, CRTC1, OPN4, RHOA, G0S2, SENP1, DIO3, ACTN1, CCNA2, KMT5B, HNRNPL, ERC2, CYP3A5, LIN52, VAMP2, TRPV1, IFNG, SMARCD1, KRT10, CCNB1, ATP5F1A, SMARCD3, RPS19, NUP98, DICER1, GPD1, EGFR, PLP1, FDFT1, BMP2, PEMT, AFF2, ERO1A, TNFRSF11A, PPP5C, LY96, EGF, FOXN3, PSMD3, DNM1L, ID3, GLP1R, GABBR2, ACACB, VAPB, PSME1, ALDH2, RPL36, ATM, NRG1, CRTC3, MMP2, RBPMS, YWHAH, RAD18, GDF15, DPYD, MAPK9, MARS1, FBXL15, SLC41A1, CTCF, BRF1, NEFH, DNAJC7, PIAS2, CAVIN3, CDKN1A, STBD1, FGF21, MAGEC2, HSPA8, CPSF6, GNAQ, ACADS, AZIN1, DIO1, MRGPRX1, TH, CPS1, ING3, IGF1R, MSH6, ADH7, RPL3, ATG7, LIMK1, TSHB, FERD3L, INTS3, GPT2, GFPT1, EEF2, ELF3, GGT7, GHSR, JAK2, AHR, RAB1A, GNA11, PML, LAMP2, DRD4, CAMK1, PDPK1, LDHB, SIX3, SLC25A17, PDE4D, KCNH4, HABP2, RBM4B, HIF1A, PTPRD, PDE6B, EIF4A2, RPS27A, SIRPA, FOXO1, CTNNB1, VRK2, PRF1, CACNA1A, KCNQ1, KCNC2, KAT5, HPRT1, HES1, STK31, GSTM3, CUL1, BMAL2, PPP2R1B, GAPVD1, UBC, ANKIB1, XRCC6, HDAC9, ARNT2, SYT10, HAT1, TPT1, ADA, FUS, MTA1, RAB5B, MTNR1A, RAPGEF3, FBXW11, ADK, TRIM35, SDC3, HNRNPH2, ADCYAP1, RAD1, CYP19A1, IL6, PABPC4, CTPS2, BCKDK, PRKG1, PFAS, XRN2, BECN1, AHRR, CRTC2, CREM, RACK1, ALPP, CREB3, MTMR6, HMOX2, SIAH2, CREB1, SCYL1, ST3GAL4, CLTC, STX1A, RAD21, INSL6, CDKN2A, APMAP, KIF11, RPS6KB1, ENHO, WDR5, AOC1, KDM1A, ENY2, SHH, CA6, MAFK, H2BC15, LMAN1, SCN1A, TPCN1, IFT54, SEC16A, ADCY1, RBP1, SIN3A, PI4KA, TLN1, INPP5D, PAX6, GBA2, HNRNPK, CYP1A2, ELF5, RPN1, PSMC6, CALR, LIMK2, HLA-DMA, RRAS2, RHOD, OXTR, NR3C2, MED10, G6PC2, ATF4, CSNK1G2, GEMIN5, WEE1, HDAC2, ID1, NQO2, GGT1, SRC, NOS3, ROCK1, MAP4, UBB, ST3GAL3, CBS, SFPQ, CYP7B1, MITF, MCCC1, CDC25A, EEF1A2, CAMK2D, HNRNPU, CAMK2A, KIF15, CYP17A1, PNPLA3, MMADHC, PARP1, HK1, SEM1, CSF1, BAG1, FANCL, JUND, KDM2B, HCFC1, ZNF704, RHBDD1, MEN1, PPM1L, PPARG, PPP1CB, TXN, CPNE9, NDN, RHNO1, NPSR1, KMT2D, SPR, GMPS, ABHD5, INS, SUV39H2, SLC9A3, MYH14, EBF1, SLC2A2, ZIC2, EIF4G2, PPP2R2D, GNB3, TNFRSF11B, TYR, SYNCRIP, KLF9, NTS, GUCA2B, EPAS1, ACLY, HOMER1, ACHE, MAP2K7, FN1, TMPO, ALAS1, ITGB1, SYP, MT3, PPP1CA, GLI2, YIF1A, PSMD11, LIPE, MPRIP, PPP2R1A, RAD9A, DHCR7, CYP11A1, SOD1, ETV6, PPP2R5D, ACER2, NOTCH1, NFILZ, ASS1, UBR5, MED30, SMAD3, PDIA6, NR3C1, PPOX, RPS2, NPY5R, SUV39H1, SCN9A, ATOH7, PNOC, RNF40, FXN, DCAF7, HLA-DQB1, TOB1, PER2, TBL1X, PFKP, OPRL1, DCLK1, GFAP, CLOCK, TCAP, HIF1AN, RANBP2, PPAT, NONO, CYP3A4, MCM4, ERI1, SUZ12, CARM1, CELF2, CDH13, PTGR2, PPARD, SEC13, GLO1, NCAM1, SNAI1, KCNH7, ALB, ADCY10, PIK3R1, IL6R, APC, MECR, OPN5, RDX, ACKR1, NMS, PFKFB3, AADAC, SUCNR1, UCHL5, NCOA2, PRKD1, PCNA, PRKCI, DLGAP1, HNRNPA1, COPS2, PPP1R3C, ORMDL3, MAP1LC3A, MYBPC3, CHD8, DRD2, CUL4A, XPA, SPCS3, ADCY3, NR1D2, CASP8, GAPDH, DDX17, ATP1A1, SSB, HIKESHI, SLC25A5, PASD1, LDHC, KDM5A, PLIN1, ITPK1, HS3ST2, CSNK1E, MT1A, MCL1, ZNF662, UCP2, PSMD1, SLC12A2, HSPA4, ID4, GNS, IL2, BLZF1, PROKR2, CBL, VWF, TSC2, TBL1XR1, FADS1, NDUFS3, PSMB1, PRKCD, MECP2, DUSP6, MMP3, KCNG2, RPA1, SMC2, PSMD12, SP1, PTS, RBP2, RPSA, HTR7, BAG2, RAB27A, ADARB1, PLK4, H2BC12L, CSMD1, ASCL1, ACTN4, EZR, CYP21A2, RPA2, GABBR1, GCK, IRS1, TNFSF11, GATD3, MTHFD1, CEBPB, PSME2, BHLHE40, AANAT, ALDH9A1, HSP90B1, ADCYAP1R1, ANKK1, GLYATL1, HSF1, LPL, HELLS, CSNK1A1, TPH2, USP30, RPS6KA5, ZFR, NUP88, C19orf12, ARNT, ADH4, SCYL2, YWHAE, BRINP1, TCF7L2, HMOX1, PRDX4, CHKA, PRKCG, CNP, PRKCB, MAX, AHNAK, CCK, THRA, ASMT, PLAT, RB1, TGS1, AVP, PROK2, ZNF207, TXNIP, CSNK2A1, PROX1, SLC24A3, LRPPRC, HSPA5, BICC1, PSEN2, PLEC, FBN1, CRY2, TLK2, ESR1, NODAL, ITPR3, GNRH1, RAB10, DSCAM, KDM8, CTBP2, MDH2, AQP3, CRKL, USF1, GFRA1, NAALADL2, HTR3A, PSMC5, KLF15, PPARGC1A, FOS, HNMT, RGS16, VCP, SLC5A1, USP7, NOX4, HSD11B2, DET1, CA14, SLC10A2, SPTSSB, CALCA, RNF2, BMAL1, MSN, TINF2, NR1I2, DDX3Y, NTM, KMT2A, CDK1, PIK3CG, ITGAV, GNB4, NR1H2, MIF, DRD1, GAST, BCL2L11, SLC22A1, SIK3, TF, EIF4A1, ICAM1, OGT, JUNB, NOL7, ADORA1, HCRTR2, SUCLA2, RRH, RPS6, TWIST1, KLHL5, QTMAN, MCM5, GATAD2B, LDHD, BRMS1L, AR, SPARC, CYP11B2, SLC16A1, HBA1, CDC16, EPRS1, CCT6A, YY1, ODC1, SUMO1, GJC1, PABPC3, SKP2, ENO1, NCOA6, NFKB2, GUCY2C, SYVN1, PSMA4, PRKN, RBL1, ARHGDIA, SLC2A1, SLC3A2, PTGS2, DDA1, RELB, COMT, MAT2A, CCT7, LEMD3, PRDX6, LCORL, SMCHD1, NABP2, HTR1B, BATF3, CDK6, GRM1, CEBPE, CALB2, ADRB3, GHRL, SERINC1, KPNA1, RASD1, ZBTB17, HMGA1, QDPR, COQ10B, ATF6, NPM1, PRKAA2, HNRNPH1, PTPDC1, BACH1, MAT1A, PIWIL2, OR10R2, ADIPOR1, CIPC, YTHDC1, TRH, LMNA, ECE1, CYP1A1, TLR4, BDNF, HNRNPH3, SLC25A27, HNRNPF, CPNE8, CLSPN, IKBKB, ETS1, APOA1, BSX, NME2, EXOSC5, CHEK1, BOK, KRAS, PHB2, SERPINA6, PTCH1, MANBA, TGFB1, RARA, PSEN1, BRWD1, ANGPTL2, FABP7, CYP2C8, MT1F, TANC2, NPAS2, IGFBP1, CREB3L3, MPO, MCCC2, EZH2, HSP90AA1, FOXH1, F7, SLC6A3, METTL14, SHBG, FBXO31, GPT, SCN5A, AVPR1A, COL9A1, GLUD1, KRT6A, PDK1, NOS1, TSPO, ATP10A, CES1, XPO1, CRY1, ABCB1, RBM3, ACACA, PNMT, VAMP7, TFRC, FBXL14, PRKCA, CCL4, PELI2, PIK3R2, AVPR1B, STAT3, PKP1, UBA3, NES, DDB1, CYP2A6, GJA1, NGFR, POLR3F, SOS1, HNF4A, LRRC4C, ADRB2, OPHN1, CDKN1B, SLC2A3, HNRNPA2B1, OXT, SMCR8, MATR3, CYB5R3, ERN1, HDAC3, CCL2, GRIA3, THRAP3, AKAP13, SMC3, MYOD1, PRKACA, CST3, SULT1A1, HSPD1, GRIK2, CRH, TIMELESS, PI4KB, ADRA2C, ALDH6A1, BNIP3, EPB41, DBT, HCN2, HNRNPD, HFE, SNRNP200, DDHD2, KMT2C, DROSHA, DDC, SKP1, TAC3, BAZ1A, DNAJC2, PEBP1, KDM2A, ATG14, CDON, OGG1, ABCC4, MMS19, ZNF44, LIPC, RUVBL2, VTN, SLC27A1, ZNF174, KLF10, GAS1, YTHDF2, CIART, MC3R, RABGEF1, GNAS, GCN1, POF1B, SERPINF2, YWHAB, CDK2, UCP1, H2AC6, BAZ1B, CDC7, TBXT, AFP, NCOR2, GSTP1, HRAS, APOH, DRG2, SSPN, HMGN2, PVALB, TPO, P4HB, DDX52, IL2RA, CD36, AGT, DTL, PDC, GC, MTARC2, OPCML, NEUROD1, MYC, CAPZB, CIRBP, ATF5, NR1H4, DLL1, NOCT, MCM3, SOX14, CXXC1, FGF8, MTOR, HUWE1, PLCH1, CCND1, CACNA1C, PPP2CB, C1QBP, HNRNPDL, LBR, PCBP1, ENPP1, TNRC6B, DMXL2, HTR2C, NUDT3, CXCL8, RPL38, ARRB1, FUT5, ADRB1, HDC, CIDEC, NFE2, MTHFR, CAD, RPS3, NME1, EEA1, ATP5F1D, CP, SUMO3, CLEC1B, GPR176, CGA, ADORA2A, CREBBP, COPS8, GFPT2, COP1, ANAPC7, HMGCR, RND1, NGF, EYA1, RELA, CALB1, PDE12, NOL4, NECTIN1, DMAP1, RPS14, ILF3, SF3B1, HCRTR1, ADCY8, AK5, FOXA2, CEBPZ, MAPK1, EDRF1, IL1A, FBXO9, KPNB1, EIF2AK3, RAN, SKIC8, JMJD1C, MTAP, HCRT, TUG1, TAGLN2, BCL2L1, DDX20, VAPA, SDHD, OPRM1, HSD17B4, DUSP1, PIAS1, DLK1, RING1, DOCK4, HDX, RAE1, IRX1, ENPP2, KISS1, CDC14C, MPST, CDKN3, TUBA1B, BRD4, FBXO5, IL1RN, CUL3, FDXR, PPP4C, AGRP, IMMT, ZBTB20, EIF3B, MAPK3, CHD9, VIPR2, BAX, SRPRB, ST3GAL1, MEF2D, CCNE1, GSK3B, STAR, NUCLEOLIN, RPL4, EIF4G1, DIO2, PRDX2, MEIS1, KCNMA1, GLDC, ANKS1B, PPARA, VTA1, GUSB, GRIN2B, EIF4EBP1, HNRNPM, DUSP4, SPRY2, BACE1, CAMK2G, POPDC1, RNF41, IDH1, EIF3E, MEF2C, MAGEC1, RARG, USP34, SSBP1, THPO, BLMH, FDX1, HERPUD1, KMO, TUBB, HBA2, SIM1, NCOA7, SDHA, CSNK2A2, MAOB, OLFML3, KAT8, SULT1A3, JUN, HECTD1, GNB2, TNPO1, FASN, NFE2L1, TOP1, MYRIP, SNRPN, ENOX2, PDK4, NXN, VDR, FABP4, MRE11, HTT, GADD45A, NRIP1, GPRASP1, CCAR2, PSMC4, RRBP1, NAMPT, SORCS1, PRDX1, H1-5, HSD17B8, BRCA2, MC4R, REN, MYH9, PTBP1, HSPA1B, FGFR1, CIAO2B, ARID1A, HDAC1, CLDN5, DDX3X, MAP2K3, DCAF8, PCBD1, CUL4B, PIGF, NMU, PTH, CCT5, CDKL5, PIWIL1, H2BC11, PTMA, PSMD13, HSPA1A, CSNK1D, FBP1, VDAC1, NCKAP1, EP300, RUVBL1, TAF1, CAT, IL4, MAPK10, OSBP, MGMT, CEBPG, MYBBP1A, ADIPOQ, MED1, NHERF4, SCT, CYP8B1, GALNS, TOPBP1, CD180, MED9, CYP2C19, ENO2, IGFBP7, UBA1, ABCC2, DYNC2H1, CANX, PTPN13, TGIF1, H3-3B, SST, AGMO, PPP2R2A, CSN2, DYNC1H1, RORA, SLC6A4, CAMK4, ACTB, BGLAP, RFX4, MGP, PABPC1, HAS3, TCN1, USP46, PSME4, NOS2, HK2, CHRM3, AKAP8, CHEK2, ADD1, RORC, RGS6, TYMS, LDLR, HNRNPA0, SMC4, ADGRF1, AKR1B1, DARS1, PCCA, RAD17, SLC6A2, NFE2L2, TRPV5, PANK2, LDHA, PHGDH, CAND1, EFTUD2, HERC2, ELANE, MSRB2, HSD17B10, STUB1, TXNDC2, APRT, RARS1, THBD, RPL39, RXRA, G6PC1, PPP1CC, PAPOLB, GNAI2, APOE, DNAH8, PTGDR, PER3, EGR1, ARF1, EPHB2, NCOR1, ELK1, SVEP1, IMPDH2, DYRK1A, APP, WDR77, TNRC6A, BMP4, HPGDS, CSNK1A1L, NFIL3, COX7B, GLUL, PSMC3, LEPR, SREBF2, HID1, CLDN1, NAT2, CCKBR, PAH, RPE65, BMPR1A, DDX21, ANP32A, PURA, ADSL, FAM50B, CDK5, TIMP1, CDC34, ACTL6A, CTPS1, SRD5A1, FBXL3, DDOST, BBOX1, GSR, ZPBP2, SERPINA7, TOP3A, NFKB1, OBI1, EXOC1, TDRKH, LOC102724428, ATP1A3, USP9X, MMP9, GCH1, THBS1, EXOSC4, ADIPOR2, DDAH1, ATF3, PGR, HADHA, PHLPP1, PLAU, TIPIN, GSN, HEBP1, UBE2I, INTS2, TARDBP, MAP2K5, FLNC, CSNK2B, ACE, SIRT6, RBM4, AMBRA1, MYF6, CBX3, GH1, ADRA2A, UBE2N, HSPG2, FBXL17, ACBD3, IFNA1, TUFM, CCT2, PPP2R5E, SMN2, CDH1, ATF7, ATP10B, NR0B2, PTGDS, KHSRP, SEC23IP, DNAJA1, NFKBIA, HELZ2, UBE3A, NMNAT1, EXOC1L, NR1I3, MREG, METTL3, PEPC, HSP90AB1, CYP1B1, KRT17, EBP

Column: APL-28-e70158-s001.xlsx-Table_S3-Unnamed_1
Genes (910): FDFT1, YTHDF2, RARG, CSNK1E, PSMA4, HCRTR2, MAGEL2, MFSD2A, MAX, HIF1AN, DHCR7, OXT, PSEN2, GDF15, CDKN1B, INTS4, HSF1, TAGLN2, SNRNP200, ALDH2, MGP, MAT1A, DDA1, CREB3L1, SSH1, COPS8, NPY, CSF1, HDAC9, GLO1, MAPK14, FFAR1, CEBPG, SLC41A1, DMAP1, XRCC5, TNRC6B, SNRPN, CCNB1, GABBR1, EHMT2, GATAD2B, XPO1, DUSP1, CACNA1A, TIMELESS, CCK, GPT, GSN, ESRRB, CLDN5, LIPG, ID1, STBD1, HLA-DQB1, FOSL2, ATF7, PIWIL1, RAB5B, SPSB1, UCP1, OPN4, HSPA8, CCT2, BRMS1, FGF21, PDIA6, MT2A, PHLPP1, PDK4, TGFB2, CYP1B1, EIF3E, AKAP13, LDHA, MAP2K5, MSH6, TCF7L2, GCH1, DNM1L, EZR, FERD3L, GAPDH, NPAS3, KCNH7, DDOST, P2RX7, PER1, NTM, SCN4A, APOA1, VAMP2, SMC4, NUCLEOLIN, SIRT1, NPM1, HMOX2, USP46, PLAT, PNPLA3, SSPN, PPP1CB, MCM3, NR1D1, MAP4, PER3, NAT2, MAFK, CREB3L3, TAC1, HS3ST2, ARF1, GPR176, SUMO1, MTHFR, STUB1, MAP2K3, LY96, CCNA2, ADRB1, NOS1, NES, DYNC2H1, PPP1R3C, ZBTB17, PEMT, SHBG, NR5A2, TYR, CAT, FOXH1, UGP2, RBP4, RRH, GNAI1, ALKBH5, MIF, GRM7, TRAT1, MYCBP2, RBCK1, ACER2, PCBP1, FDXR, TOP3A, RXRA, GRP, ASCL1, CYP17A1, ASS1, PFKFB3, YWHAQ, GH1, AHR, ENO2, ESR1, PRDX2, NFE2L1, CSNK2A1, ABCC4, ST3GAL1, RORC, KCNMA1, PPP2R1B, CHD9, PARP1, MC3R, SLC27A1, SCP2, DNAJA1, FBP1, MAPK3, UBE2I, PPARA, HDAC3, SOX14, NOX4, SCN1A, STIL, MMADHC, ELF5, FGFR1, FAM50B, CD47, MAPK8, MEN1, PROKR2, GLUL, RAI1, SCN8A, RHOD, SCYL1, GPD1, CACNA1C, HERPUD1, CKAP4, ARL4A, NR1H2, TAT, FOSB, DRD4, HMGA1, PIK3R1, PTGS2, HLF, HK1, DDX52, TRAF2, IGF1R, TRPA1, NFE2, DRD1, CCND1, CCKBR, KCNG2, PIWIL2, CYP1A1, BHLHE41, VRK3, HEBP2, LIMK2, CSE1L, GABRA6, KLF9, ABCC2, MYF6, SYVN1, PTS, ADRA2C, PSMB1, RYR2, PSME4, PRKCB, YWHAB, ORMDL3, SULT1A1, PTGDS, SERPINE1, STX1A, OPCML, RPL38, DRD2, PPP2R1A, NMS, HEBP1, GRM1, CA6, ASAP3, GRIK2, SPARC, ETV6, EPB41, METTL14, BAX, GFPT2, CDC14C, OLFML3, CDK5R1, NAALADL2, TELO2, UBE2K, NPAS2, CYP7B1, SMARCD1, UBE2N, RGS16, IL2RA, CES1, PROX1, SRPRB, NR1I2, LCORL, PRNP, MMS19, DIO2, PIK3R2, PPP2CA, ANKK1, ACACB, CYP51A1, FN1, FBN1, KAT5, TGIF1, UBC, CYP2D6, MED1, IGFBP7, RPS19BP1, NR0B2, DNAJC2, RRBP1, CSMD1, TH, ATIC, CTNNB1, SUCLA2, TUFM, GLI2, NUDT12, TUBB, RDX, BSX, OPRM1, LEPR, HDC, PPARGC1A, CDC16, EXOC1, MT1F, PGR, RPS19, ST3GAL3, BOK, ARID1A, SPRY2, SLC24A3, PIAS2, PPM1L, NDUFA9, APC, MEF2A, TNRC6A, ESR2, PSEN1, HNMT, JMJD1C, ADARB1, GJC1, EGF, YWHAZ, TSC2, SIK3, CCS, KLF10, PROK2, RTN2, DPYD, PPP2R5D, KDM2B, BACH1, ENPP2, SCN9A, CLEC1B, BHLHE40, AVP, RING1, PTGR2, SSB, ADH4, TIPIN, PTH, HTR1B, ATF6, SLC12A2, GIP, KISS1, PANK2, HNRNPF, ZNF423, TNFRSF11B, BCL2L1, PRKAA2, CDC7, CLTC, MMP9, NR4A1, MAPK1, MREG, ADRA2A, PRKCD, ATP10A, MYBBP1A, CSNK1G2, DLK1, TDRKH, RPN1, ZNF662, HMOX1, NFKBIA, SMAD3, HSP90AA1, HAS3, CASP8, KCNQ1, HOMER1, BDNF, EIF2AK3, CALCA, THBS1, TNF, MT1A, SMARCD3, TEF, HCN2, ID4, GFRA1, RARA, SPSB4, ATF5, MGMT, SEC16A, CAMK1, NEFH, DCP2, PRKG1, CIDEC, NOS2, ACTN1, NRIP1, USP34, DEFB1, VIP, EIF4G2, BMPR1A, OPRL1, RB1, CTBP2, DGKQ, UBE2O, UBA52, CYP2C19, CDH13, ZPBP2, RPS14, GAST, APP, RNF157, NOTCH1, MEF2D, TCAP, CSNK1A1, DCAF11, HNRNPL, SOS1, GLP1R, FHIT, SF3B1, ERC2, FBXO31, CHEK1, BAZ1A, MAT2A, NPSR1, CCL2, GUSB, RABGEF1, MAPK10, AKT1, SREBF2, MAP1LC3A, ALDH6A1, OXTR, EDN1, MEIS1, VTN, ALPP, ARRB1, APOB, NCOA4, PPAT, COL9A1, GRM5, KPNA1, BRF1, MCL1, CYP8B1, FLNC, RORA, PSMC3, PVALB, LDLR, PDE4D, HK2, SLC2A2, LIMK1, RBPMS, NCOA7, KLF15, RFX4, LDHC, ST3GAL4, RND1, ENY2, ME1, NQO2, CHI3L1, GNAS, STK31, CXXC1, FABP7, RASSF8, LMNA, FADS1, BNIP3, ATOH7, SIM1, OPN5, PPP2R5E, FGF8, FDX1, TERT, TGFB1, ACTN4, RBM4, USP7, PIK3R5, SRC, CYP11B1, SETD2, NR2F6, G0S2, UBR5, ADORA1, ACE, EGFR, ELF3, CYP11A1, IKBKB, TNFSF11, MYO15A, PKP1, B4GALT2, GNAQ, SLC9A3, ACLY, RAB1A, FOXO1, THRA, AHRR, UCP2, HBA1, GFPT1, TKT, PTGDR, GRIN2B, SNCA, CDH1, ATF3, CRTC2, F7, SLC6A3, HUS1, PCNA, NCOR2, ABCC3, CDC34, TRH, DUSP4, NFIL3, TRRAP, EEF1A2, ANKS1B, LEP, CPT1A, SUCNR1, BGLAP, NGF, PNOC, SEC13, TBL3, NFKB2, INPP5D, GMPS, LDHD, CANX, PTPRD, PRDX6, GNB2, HNRNPH1, CDON, ADCY1, GFAP, MYRIP, IFT54, HSPG2, CYP1A2, RORB, NMU, NPY2R, ADAR, GHSR, ACADS, HPGDS, PPP2R2A, CAMK2A, ADCYAP1R1, TBC1D9, DDAH1, SKP2, ITGB1, THPO, CYB5R3, PDE4A, TTF2, CAND1, RAE1, DNAJC7, PSMD1, SUMO3, CDKN1A, TF, CSNK1A1L, PDE6B, CCNE1, ADCY5, ACACA, MMP3, ADIPOR1, HMGN2, CEBPE, SLC10A2, NR1D2, BCL2L11, HSP90AB1, VWF, SLC25A27, RASD1, SRD5A1, ADCYAP1, CCT4, ABCC1, PHGDH, CYP2E1, CRHR1, MED10, UCP3, CAMK4, EPHB2, ALDOA, LIPC, TXNDC2, RAB27A, CRTC1, IDH1, ADRB2, RHBDD1, CSNK2B, NR3C1, ILF3, SERPINA6, ADCY10, MSRB2, DSCAM, KRAS, CD180, SLC48A1, ELANE, HSD11B2, GLDC, MCCC2, TFRC, FASN, HBA2, RPS6KA1, FBXL14, HRAS, CHD8, SVEP1, KCNH4, PRF1, DCTPP1, BATF3, ARNT2, CBLB, ITPK1, CEBPB, ADD1, ADA, NGFR, EIF4G1, SLC6A2, PER2, ZFR, CRY2, ING3, CNP, AK5, FBXO5, IL6R, HSPA1B, PELI2, SREBF1, TRIM35, HTR3A, BRMS1L, HLA-DMA, POU2F1, ITPR3, SLC2A5, CDKN3, ERI1, AGT, CAPZB, PRKCA, MAPK9, SPR, NRG1, IL6, CCT7, MYH9, MATR3, UBE3A, DRG2, BRWD1, CD36, VDR, IRX1, RECK, TPCN1, HADHA, SIK1, PABPC1, MED30, DOCK4, SRM, USP2, SDC4, STAT3, PRDX1, TUBB3, LRRC4C, CUL4A, PLAU, HNRNPM, FXN, CS, ZBTB20, EPAS1, PPARG, IL1B, CAD, NOS3, CAMK2G, NKX2-1, CREM, NODAL, SEC23IP, ADCY3, PKD1, CHRM3, ETS1, ATP10B, SFMBT1, GNRHR, ICAM1, MPRIP, EBF1, NFE2L2, SETD7, CYP19A1, HTR7, OR10R2, GUCY2C, ENO1, CP, PCBD1, PPP2R2D, MAP2K7, ID3, VIPR2, PPP5C, GABBR2, RBP1, SIRPA, MED9, GNA11, CUL1, SCN5A, AHNAK, PDK1, HDAC10, AVPR1A, PAX6, AKR1B1, ADK, ZIC2, SMCR8, INTS3, PFKP, PTCH1, DLGAP1, JAK2, PSMD2, SDC3, DIO1, TBL1XR1, FBXL17, RAPGEF3, TSPO, EIF3B, ECE1, SLC25A17, BMP2, VTA1, SORCS1, CHD4, WDR5, POMC, DCLK1, OGG1, GALNS, CCL4, CRKL, SULT1A2, FOXN3, BMP4, GCK, AANAT, SF3A3, ASAP1, SERPINF2, ACTB, BICC1, CLDN1, PRMT5, DUSP6, BRCA2, GGT7, MCM5, PAH, SCT, SLC25A10, SIX3, DMXL2, G6PC2, GRIN2C, ACSF3, APOE, TNFRSF11A, DLL1, CRTC3, DDC, HABP2, NCAM1, RPA1, EPO, ALAS1, ATG7, CBS, EGR1, GUCA2B, GGT1, CREBBP, NEUROD1, TRIM24, NRXN1, SLC2A1, MYH14, YIF1A, RRAS2, KIF11, MTA1, HSD17B4, APOA4, APRT, QDPR, PML, PCCA, CPNE9, USP30, BACE1, HCRTR1, GRIK1, CUL3, RGS6, PTPN13, IMMT, BLMH, POU1F1, VAPB, SST, IL1A, JUND, SULT2B1, GSTM3, ADORA2A, TRPV1, PLCH1, EYA1, CST3, TFEB, PSMC1, RUVBL1, NOL4, CYP21A2, NXN, TET2, GRIN2A, CHD2, BMP6, TPO, FKBP5, GSTP1, HSD17B8, SHH, IRS1, HTT, CYP11B2, ACBD3, NOL7, EEF1A1, MTHFD1, ANAPC7, HSPA5, NR1H3, CCT8, NFKB1, COMT, ARHGDIA

Column: APL-28-e70158-s001.xlsx-Table_S4-Unnamed_1
Genes (569): FOXH1, NPY, HLA-DQB1, ABCC2, CDK5R1, ALPP, PIK3R5, IDH1, GHSR, KCNH4, NOL4, DCTPP1, CYB5R3, USP7, ARNT2, ACACB, UBC, OXTR, EEF1A2, NPAS2, PROKR2, HSD11B2, SRD5A1, PER1, FAM50B, BMP2, MMP9, PTGDR, SLC10A2, TNFRSF11A, SRPRB, MT1A, MYH9, CBLB, ENY2, CLDN1, MT1F, CLTC, ALDH2, HSF1, TAT, DNAJA1, EIF2AK3, HNRNPH1, ETV6, PVALB, ENO1, MMADHC, RORB, DPYD, MAFK, TNRC6A, RHOD, MTHFD1, CCT8, RPN1, BRF1, RABGEF1, PPP2R1A, ITPK1, SLC6A2, MTHFR, NFE2L1, STUB1, NTM, CYP11A1, HIF1AN, IL1B, SULT2B1, TOP3A, MC3R, SPRY2, CCNE1, APOA1, CTBP2, TBL1XR1, CCS, USP34, RING1, PRKCA, UCP2, HSPA5, PRDX6, ANKK1, CAPZB, NOS2, ATOH7, FDFT1, SOX14, RECK, TELO2, GPR176, SSH1, PSMC1, PNPLA3, RND1, IRS1, PTH, RUVBL1, RNF157, PER2, DSCAM, ADA, ADRB2, HSD17B8, TNF, SLC9A3, GPD1, NMU, MYRIP, UBR5, GALNS, NRIP1, NEFH, EGR1, ERI1, APOA4, TBL3, CHD2, TET2, RARG, SCN9A, GIP, LEP, ACER2, BATF3, EPAS1, SLC25A27, ITPR3, CREB3L1, CYP7B1, ME1, CD36, PPAT, KISS1, STBD1, VTA1, NRG1, TUBB3, SSB, PPP2CA, MYO15A, UCP1, CUL1, MSH6, DCP2, ALDH6A1, FDX1, NAALADL2, DOCK4, EGF, BGLAP, CDH13, APOB, OXT, CSNK1A1L, GLDC, CCL2, ID4, CYP1B1, HBA2, EGFR, TRRAP, ZIC2, PDK4, CSE1L, NR1D2, DRD4, MAGEL2, GABBR2, CYP2C19, KCNG2, TRAF2, DUSP1, IL6, CHRM3, MAP2K3, PTS, RFX4, PDE4D, ATP10A, CHD8, GNB2, AK5, TF, NUDT12, PABPC1, ARHGDIA, NAT2, THBS1, HEBP1, TIPIN, GMPS, ESR1, MIF, CYP11B2, PAH, PPARGC1A, SPSB4, ADCY5, NOS3, TRIM35, NOTCH1, EPO, MCM3, ADCYAP1R1, RASD1, CCND1, FERD3L, APC, HBA1, VAPB, PSMB1, SPSB1, GFPT1, GNAQ, DDOST, NR1D1, POU2F1, CHI3L1, MEIS1, NPY2R, AVP, PDK1, ENO2, RPA1, NDUFA9, GGT7, MTA1, SPR, OR10R2, PLCH1, MT2A, SCT, HS3ST2, CA6, CCNA2, NFKBIA, RORC, BHLHE40, DLL1, PIK3R2, CEBPE, ADORA2A, ADRA2A, RPS19, CDC14C, HCRTR1, PTGS2, SDC4, SREBF2, CYP1A1, SF3A3, DMXL2, CEBPB, FFAR1, HSD17B4, FADS1, HCRTR2, DDAH1, XRCC5, PARP1, CSMD1, NXN, CHD9, SIX3, PER3, SIK3, USP30, DEFB1, ATF6, ADCY1, ADRB1, HSP90AB1, NODAL, SLC48A1, MYF6, CSNK1G2, PTGDS, CCT2, ADCY3, ATP10B, FOSL2, SOS1, XPO1, CYP17A1, TRPV1, PGR, BOK, SMAD3, GDF15, CIDEC, PRKAA2, HOMER1, ALDOA, CPNE9, HDAC3, RYR2, SRC, HDC, CD180, HABP2, SLC25A10, BMP6, HMGN2, ID3, PHGDH, MAT1A, PPP2R5E, CS, SIM1, DCLK1, SCN8A, CNP, BNIP3, FBXL14, HSPG2, GNAI1, NR2F6, ACADS, CRTC2, VAMP2, GLO1, APOE, TNFRSF11B, GCK, ORMDL3, ZNF423, SLC24A3, CCT4, SHH, SEC23IP, ADH4, MMP3, RORA, IGFBP7, ST3GAL4, KLF9, ERC2, PHLPP1, NR0B2, CCL4, GAPDH, P2RX7, SEC16A, FBN1, TIMELESS, FOXO1, AVPR1A, MAP2K7, PROX1, NES, HPGDS, TCAP, JAK2, HADHA, ALKBH5, NMS, SLC27A1, CHD4, TAGLN2, RGS16, LDLR, GLP1R, CAD, METTL14, HNRNPL, LIPG, PFKFB3, RPS6KA1, SETD2, RDX, CREB3L3, CUL3, UBE2O, BLMH, NGF, IKBKB, PEMT, CCK, MREG, NOS1, CST3, LRRC4C, CCNB1, KIF11, GUCY2C, IL2RA, GRIN2B, ATF5, UBE2N, SRM, BHLHE41, EEF1A1, ACBD3, PRKG1, YTHDF2, SUMO3, RPS19BP1, GSTP1, AHR, VWF, BICC1, SLC25A17, PPP2R2A, RRH, CYP2E1, G0S2, SUCNR1, AHNAK, VIPR2, HTT, GFRA1, SCN4A, KDM2B, HSPA1B, FGF21, MED10, HLA-DMA, NFIL3, GUCA2B, BRMS1L, PDIA6, TYR, GPT, UBE3A, IL1A, CP, ATIC, SETD7, AANAT, ASAP1, AHRR, ZBTB17, GATAD2B, TNRC6B, YIF1A, SIK1, TUBB, TBC1D9, RXRA, PELI2, SDC3, FBXL17, INTS3, SST, CDON, RAI1, CCKBR, CEBPG, NR1H2, YWHAQ, PPP5C, GRIN2C, GFAP, SLC2A2, SMCR8, NGFR, PSMC3, PAX6, CYP1A2, CKAP4, DLK1, MSRB2, PIK3R1, VTN, JMJD1C, PPM1L, INTS4, RB1, GUSB, MED30, PPP1R3C, HMOX1, CSNK2B, RBM4, HK2, JUND, CRKL, ICAM1, MED9, TTF2, RBP4, PSMD2, OPCML, NQO2, ADAR, CAT, ESRRB, PFKP, OPRM1, BMPR1A, CDH1, PCBP1, DGKQ, MCM5, HTR1B, ECE1, HEBP2, COMT, CDKN1B, ACTB, NUCLEOLIN, KCNQ1, CAMK4, PIWIL1, FOXN3, PCBD1, QDPR, SLC6A3, SVEP1, CAMK1, FASN, CDC34, CBS, SLC12A2, SUCLA2, MMS19, ELANE, TRAT1, SPARC, THPO, PNOC, GNA11, DDC, DDA1, DRG2, LIPC, GLI2, MEF2D, MED1, ETS1, SLC41A1, IGF1R, TUFM, PSME4, ZFR, SHBG, OLFML3, KLF15, LY96, ATF3, HLF, ACTN4, RGS6, SNRNP200, MGMT, BSX, TGFB1, AGT, HCN2, MCCC2, GAST, AKR1B1, BRCA2, CAND1, MYCBP2, LIMK1, TRH, GFPT2, SLC2A1, MAT2A, IRX1, NOL7, EIF3E, HUS1, SERPINA6, TRPA1, EBF1
